Paper: PMC9652517
Source: Rummagene, which extracts columns of genes from supplementary tables. Genes are given as human symbols even where the study used another organism, and not in the table's order.

Column: atm-10-20-1092.nxml--Name
Caption: β-actin as a reference control. The primers used for the amplification are listed in **Table 1**  Primer pairs used in recent studyIL-6TGFβ1GDF11p21CBX4ND1FOXO1FOXO3FOXO4β-actin
Genes (8): IL6, FOXO3, GDF11, MT-ND1, TCEAL1, FOXO4, CBX4, FOXO1
